Paper: PMC10053113
Gene lists read by software from the paper's tables and supplementary files (Rummagene). Names were converted to human gene symbols, whatever the organism studied; row order is not kept.

Column: 12885_2023_10766_MOESM1_ESM.docx-2-Gene
Caption: An additional **1**  Additional file 1: Fig. S1. A-G The endogenous expression data of 7-LncRNAs (AC073611.1, AL050341.2, LINC02321, LUCAT1, LINC02362, LINC01871, ZNF582-AS) in 30 paired HCC and adjacent non-tumorous tissue samples (*: p < 0.05; **: p < 0.01; ***: p < 0.001). Fig. S2. WGCNA analysis. A Analysis of network topology for different soft-threshold power. The left panel shows the impact of soft-threshold power on the scale-free topology fit index; the right panel displays the impact of soft-threshold power on the mean connectivity. B The heatmap revealed the eigengene adjacency of modules. Fig. S3. A The CDF curves of consensus clustering for each k values. B WGCNA correlation analysis between TCI derived DEGs and clinical traits. Fig. S4. A and B In the TCGA cohort (n = 365), the optimal λ was obtained when the partial likelihood deviance reached the minimum value. Fig. S5. A-D The ranking of patients with increased risk score in each cohort (A: TCGA cohort, B: GSE14520 cohort, C: GSE76427 cohort, D: FAHWMU cohort). The median risk score was considered as the cut-off point to assign patients into high-risk group and low-risk group. Fig. S6. A-D The IHC staining images showed the correlations between ATLS and the relative expression levels of PD-1 (C and D) and PD-L1 (A and B) in the FAHWMU cohort. Fig. S7. The correlation between ATLS score and Anti-PD-L1 response in the IMvigor210 cohort (p = 0.007). Table S1. The primer sequence of 7-LncRNAs used for qRT-PCR. Table S2. The clinical characteristics for HCC patients in the FAHWMU cohort. Table S3. The lists for all APCs-related genes used in this study. Table S4. The details for 15 kinds of prediction models via machine learning integration (combined Lasso regression, StepCox, survivalSVM, RandomForest and Logistic) and further calculated the C-index of each model across all validation datasets (TCGA cohort, GSE14520 cohort, GSE76427 cohort and FAHWMU cohort)
Genes (24): AZGP1 CD1E CD1C CD74 ATG5 CTSD CLEC4A CTSE CD1A AP3D1 AP3B1 CCR7 CD68 CCL21 CLEC4M CD1D ARL8B CALR CD1B ACE B2M CD8A CCL19 ABCB9

Column: 12885_2023_10766_MOESM1_ESM.docx-2-Gene_1
Genes (25): HLA-DMA ERAP2 GBA1 HLA-A HLA-DMB HLA-DPB1 HLA-C CTSL CTSV EXT1 CTSF HLA-DOA DNM2 CTSH ERAP1 CTSS HLA-DPA1 HLA-DQA1 FCGR2B HLA-B HLA-DOB FGL2 HFE FCER1G HLA-DQA2

Column: 12885_2023_10766_MOESM1_ESM.docx-2-Gene_2
Genes (25): NOD2 LGMN ICAM1 HLA-F HLA-DRB3 MARCHF8 LNPEP KDM5D HFE MR1 LILRB2 MFSD6 HLA-DRB5 IFI30 HLA-DQB1 NOD1 HLA-DRA HLA-E IDE MARCHF1 IKBKB HLA-G HLA-DRB1 HLA-DQB2 HLA-DRB4

Column: 12885_2023_10766_MOESM1_ESM.docx-2-Gene_3
Genes (25): TAPBPL PSME1 TAP2 PDIA3 TAPBP RAB3C PIKFYVE RAB5B RAB4A RELB SAR1B RAB33A TAP1 PSMB8 RFTN1 RAB6A RAB32 RAB10 SLC11A1 RAB27A RAB34 RAB3B RAB35 PYCARD RAB8B

Column: 12885_2023_10766_MOESM1_ESM.docx-2-Gene_4
Genes (7): YTHDF1 TREX1 WDFY4 THBS1 TREM2 TRAF6 WAS
